Gene lists read by software from the paper's tables and supplementary files (Rummagene). Names were converted to human gene symbols, whatever the organism studied; row order is not kept.

Genes (395): ABCA10 ABCA8 ABCA9 ABCC9 ABLIM2 ACRBP ADAM33 ADAMTS10 ADAMTS5 ADCYAP1 ADGRD1 ADIPOQ ADRA2C AHNAK2 AK5 AK7 AKR7A3 ALX4 ANGPTL1 ANGPTL2 ANK2 ANKRD35 APAF1 APLNR AQP7 ARHGAP22 ARL15 ARL6 ARMC3 ATP2B1 BACH2 BOC BTNL9 C11orf96 C1QTNF6 C8orf88 CALHM2 CAPNS2 CASP9 CAV1 CAVIN2 CCDC8 CCL14 CCL22 CCL4 CCL4L2 CCN5 CCR7 CD177 CDH13 CDIP1 CDKN1C CEMIP CENPC CEP290 CHL1 CHRD CHRDL1 CHRDL2 CILP CKB CLEC14A COL13A1 COL14A1 COL6A6 COL8A2 COPZ2 CPA3 CPEB1 CPEB2 CPED1 CPNE8 CPXM1 CPZ CREBBP CRISPLD1 CSPG4 CST1 CYP19A1 CYP7B1 CYRIA DDIT4L DENND2B DEUP1 DGKG DLEC1 DMRT2 DNM1 DOCK6 DPT DRC11 DUSP2 EDIL3 EGFL7 EGR2 ELAPOR2 ELN ELOVL6 ENHO EPHA4 EREG ESM1 ESR1 EVC2 EXOG F10 F13A1 F2RL2 F2RL3 FAM117A FAM168A FAM171A1 FBLN5 FCN1 FGF2 FILIP1L FMO1 FOLR2 FOSB FOXS1 FRZB FSCN1 G0S2 GALNT16 GALNT17 GALNT5 GALT GAS7 GEM GIMAP8 GLI1 GLYATL1 GOLGA8T GPR176 GPR19 GPR34 GPRIN1 GRIA3 GXYLT2 HAS1 HAS2 HIC1 HIF3A HMCN1 HPGDS HRH2 HSPA12B HSPA2 HSPB6 ID4 IGF1 IGFN1 IL16 IL2RB IL6 INMT INTS2 IQSEC3 IRAG2 ITGB8 ITGBL1 ITM2A ITPRIP JAG1 JARID2 KANK2 KCNJ8 KCNK2 KCNK3 KDM2B KIAA1755 KIF5C KLF4 KLK4 LAMA2 LAMC2 LAYN LCN6 LEP LETM2 LGALS4 LGR5 LHFPL6 LIAS LIX1L LMCD1 LRGUK LRRC17 LRRC40 LRRC49 LRRK2 LTBP4 M1AP MAGEE1 MAOA MAP1A MAP3K12 MARVELD1 MASP1 MATN3 MCEMP1 ME3 MEIS2 METTL24 MFAP2 MFHAS1 MFSD6L MICU3 MKX MLLT10 MLYCD MME MON1A MOXD1 MROH6 MROH7 MSL2 MT1E MYMX MYO1E MYSM1 NAP1L2 NAP1L3 NCR3 NCR3LG1 NEDD9 NEIL1 NFIL3 NGB NGFR NIBAN3 NKX3-1 NLGN2 NLRP13 NLRP14 NMU NNAT NOP53 NOS2 NPY1R NR3C2 NR4A2 NR4A3 NR6A1 NXPH4 OGN OLFM1 OLFML2A OLFML3 OMD OSBP2 OSR1 P2RX2 P2RY12 P4HA3 PCDHGA10 PCK1 PDGFD PGF PI16 PIEZO2 PIF1 PKD2 PKP1 PLA2G4C PLA2G4F PLA2G5 PLAC9 PLD4 PLPP7 PLXDC1 PODN POU5F1B PPARG PRELID3A PRELP PREX2 PROS1 PTGDR PTGER3 PTPRT PTX3 RAD9B RAMP2 RBMS1 RBP4 REM1 RET RFLNA RGS2 RGS4 RGS5 RHEX RHOJ RIPOR2 ROPN1L RPAP1 RPGRIP1L RYR2 SCARA5 SCT SCUBE2 SCUBE3 SCYL3 SDK1 SELP SERP2 SERPINB5 SERPINE2 SFRP1 SH2D2A SH3D19 SHANK3 SHISA8 SHISAL1 SHROOM1 SIGLEC6 SIMC1 SLC16A7 SLC24A2 SLC25A27 SLC29A1 SLC2A3 SLC2A8 SLC43A1 SLC46A1 SLC9B2 SLIT2 SMAGP SMOC2 SMPD4 SNTG2 SORBS1 SOX18 SOX7 SPATA6 SRPX SSUH2 ST8SIA6 STK39 STON2 SYNE1 SYTL2 TBX2 TCEANC TCF23 TCIM TEK TET1 TGFBR3 THBS3 THRB THSD7A TIGIT TIMD4 TMEM117 TMEM26 TMEM272 TMEM91 TNFAIP3 TNFRSF25 TNXB TPH1 TPSB2 TPSD1 TRAF3IP3 TRIM9 TSPAN12 TSPYL5 TTLL3 TTYH2 TVP23A TWIST2 USHBP1 USP49 UTP14A UTS2 VEGFD WBP2NL WNT2 WSCD1 WT1 XPC XPNPEP2 ZCCHC24 ZNF138 ZNF214 ZNF300 ZNF521 ZNF70 ZNF775 ZNF776 ZNF792 ZNF843 ZYG11A
Column: 41467_2025_62593_MOESM7_ESM.xlsx-Fig_6d-Unnamed_1

Genes (217): ACE ADIPOQ ADORA1 AGTR1 AGTRAP ALX4 ANGPT2 ANGPTL2 ANKRD6 APOBEC3A AQP3 ARHGAP21 ART3 ASCL2 BDKRB2 BRD10 BTNL9 C8orf88 CALCRL CAVIN2 CBLN4 CCDC148 CCL8 CCN5 CD248 CDH5 CDK15 CDKL4 CDKN1C CENPC CEP89 CHL1 CHN1 CHRDL1 CHRNA4 CHRNA7 CIAO3 CLDN8 CLEC3B CNGA1 COL6A6 CPEB1 CSPG4 CXCL10 CXCL11 CXCL13 CYGB DBF4B DDX28 DDX50 DGKH DIO3 DNAI3 DNAL1 DOCK6 DPYS EBF1 ELFN1 ELN EMX2 EPHA3 EPYC ERG28 ERICH2 ESM1 EVA1C EXOC3L1 F2RL3 F3 FAM13C FAM240A FBXO11 FBXO39 FCN1 FGF2 FLNC FLT3LG FOSB FOXD2 FOXP2 FOXS1 GABRP GIMAP8 GLDC GNGT1 GNLY HMCN1 HOMER2 HOXA10 HTR2A HYAL2 ID1 IFIT2 IGFL3 IL4I1 IL6 ITPRIP JAG1 KATNAL2 KDR KIT KRT15 KRT6B KRTAP2-3 LAMB3 LAMC2 LCN6 LENG1 LIAS LIAT1 LIPH LRRC17 LSMEM1 LTBP1 LY6H LY6K MAB21L1 MAP2K6 MASP1 MFAP3L MFAP5 MME MMP13 MOXD1 MSMB MT1A MYSM1 NCKAP5 NEIL1 NKX3-1 NLRP13 NOL11 NOS2 NOS3 NOTCH4 NPPC NR4A3 NSUN7 NT5E OLFML2A OMD OR52K1 ORM2 OTOF PCDHGA10 PDGFA PDGFB PDGFD PI16 PIEZO2 PIF1 PKLR PLA2G2A PODXL PPARA PTPRB QPRT RAMAC RAMP3 RBM44 REL RHBDL2 RHOV RXFP1 SACK1E SAMD3 SCARA5 SCEL SCG2 SCGB3A1 SHISAL1 SIGLEC12 SIGLEC6 SKA1 SLC24A2 SLC25A5 SLC34A2 SLC44A4 SLC4A11 SLC6A4 SLC9A1 SNTG2 SPNS2 STON2 TBX2 TENT5A THPO TIMD4 TLE6 TLR10 TNRC6C TNXB TPH1 TPO TREML1 TRIM7 TRIM9 UCN2 VNN2 VPS16 VSTM5 VWA8 WBP2NL ZBED8 ZC3H3 ZDHHC21 ZG16B ZNF223 ZNF253 ZNF501 ZNF521 ZNF524 ZNF548 ZNF775 ZNF792 ZNF823 ZNF90
Column: 41467_2025_62593_MOESM7_ESM.xlsx-Fig_6d-Unnamed_2

Genes (357): ACE ACOT4 ACTG2 ADAMDEC1 ADAMTS6 ADGRE5 ADIPOQ ADORA1 AGTRAP AIM2 AKR7A3 ANGPT2 ANGPTL1 ANKRD20A1 ANKRD34A APAF1 APELA APOBEC3A APOBEC3C ARHGEF15 ARL15 ART3 ASCL2 BLK BOD1L1 BRICD5 BRIP1 BTK C1orf162 C2 CALCRL CAPN2 CARD11 CBLN4 CCDC148 CCL2 CCL20 CCL3L1 CCL4 CCL4L2 CCL7 CCL8 CCN5 CCNA1 CCR4 CD38 CD3D CD3E CD3G CD4 CD40 CD6 CD69 CD72 CD79B CD80 CD86 CD96 CDH13 CDKN1C CEACAM1 CFD CFLAR CHI3L1 CHN1 CHRDL1 CHRNA4 CHST12 CLEC1A CLEC3B CLEC4C CLEC7A CNGA1 COL6A6 COXFA4L3 CPEB2 CPED1 CSF2RB CSRNP3 CXCL10 CXCL11 CXCL13 CXCL2 CXCL8 CYFIP2 CYGB CYP19A1 DDX28 DMRT2 DNAI3 DNAL1 DUSP2 EBF1 EDN1 EIF4E3 EOMES EPHA3 EPHB1 EPYC EREG ERG28 ERICH2 ESM1 ETS2 EVA1C EXOC3L1 F2RL3 FAM13C FAM240A FAM78A FANCB FBXO39 FCGR1A FCN1 FCRL2 FERMT1 FGD3 FLT3LG FMNL1 FOSB FOXD2 FOXN2 FRRS1L GABRP GALNT8 GCNA GDAP2 GIMAP1 GIMAP2 GIMAP4 GIMAP5 GLDC GNLY GPR171 GPR174 GPR27 GRIA3 GRIN3A GTF2A2 GZMK H2BC17 HAVCR2 HEPH HERC5 HOMER2 HOXA10 HS3ST3A1 HTR2A HYAL2 ICOS ID1 IDH3B IDO1 IDO2 IFIT2 IGFL3 IGSF6 IKZF4 IL18R1 IL1RN IL21R IL2RB IL4I1 IL6 ITGA2 ITGA6 JAK3 KCNA1 KCNJ12 KCNMB1 KDR KIT KLHDC7B KLRD1 KLRG1 KLRK1 KRT14 KRT15 KRT5 KRT6B KRT75 KRTAP2-3 KRTAP5-7 LAMA3 LAMB3 LAMC2 LAMP3 LCK LEPROTL1 LGALS2 LHX6 LIAS LILRB1 LILRB2 LILRB4 LIPH LPL LPXN LY6K LYN LYPD3 MAB21L1 MAP2K6 MAP4K1 MARCHF1 MASP1 MFAP5 MKX MME MMP11 MMP13 MMP7 MMP9 MNDA MS4A1 MT1A MUC20 NCF1 NCKAP1L NECAB2 NEURL3 NKG7 NME8 NOL3 NOTCH4 NPPC NPY1R NR4A3 OLR1 OR52K1 ORM1 ORM2 OTOF PABIR3 PATL2 PCBP3 PCGF5 PDGFD PHF7 PI16 PIBF1 PKLR PLA2G2A PLA2G4A PLA2G4C PLD4 PLEK PLEKHG2 PLEKHN1 PMAIP1 PML PODXL PPM1K PRDM4 PRG4 PTN PTPN7 PTPRA PTPRO PWWP2A RAB9B RAC2 RAMP3 RBM43 REL RGCC RGS7 RHOH RHOV RILP RIPOR2 RUNX3 RXFP1 SAA1 SAA2 SAMD3 SASH3 SCARA5 SCGB3A1 SCO2 SCT SCUBE2 SDS SECISBP2L SELL SEMA3G SERPINB9 SGCD SH2B2 SHISA8 SKA1 SKAP2 SLA2 SLC16A4 SLC25A19 SLC25A35 SLC2A3 SLC34A2 SLC9B2 SMPD3 SNX10 SNX20 SOX17 SPDYE5 SPIB SPMIP4 SPN SPNS2 SPOCK2 SRD5A3 SSUH2 ST8SIA4 STARD5 SUZ12 TACR1 TAGAP TBX2 TBX21 TCL1A TCN1 TCN2 TFEC TG THEMIS THEMIS2 TLE6 TLR2 TLR8 TMEM106A TMEM179B TMEM74B TMEM88 TMIGD2 TNFAIP3 TNFRSF13B TNFRSF1B TNFSF13 TOP3A TOR1B TRANK1 TRIM7 TSPAN7 TTYH2 TWIST2 UPP1 VCAM1 VNN2 VPS16 VSTM5 WASF3 WFDC2 WT1 ZG16B ZNF540 ZNF683 ZNF770 ZNF845
Column: 41467_2025_62593_MOESM7_ESM.xlsx-Fig_6d-Unnamed_3

Genes (177): ABCB5 ACE ACOT4 ACTG2 ADAM15 AGBL2 AGK AGT ANGPT4 ANGPTL4 ANKRD20A1 APELA APOBEC3A ARMCX2 ART3 BMPER BNIP3 BRD10 C6orf52 CAPN2 CCL7 CCN5 CCNA1 CD38 CEACAM1 CHL1 CHN1 CHRDL1 CHRDL2 COLEC12 CRYBG3 CRYGN CSF1 CXCL10 CXCL11 CXCL8 DLEC1 DMRT2 DNAL1 DSP EDN1 EFNA5 EGLN3 ELFN1 EMX2 EPHB1 EPYC ERG28 ESM1 EVA1C EXTL1 FAM13C FAM240A FANCB FERMT1 FGFR2 FRMPD1 GABRP GALNT3 GALNT8 GAMT GPM6B GPRIN1 GRAMD2A GREM2 HERC5 HOMER2 HSD11B2 HTR2A IFIT2 IGFL3 IKZF4 IL1RN IQSEC3 ITGB8 KCND2 KCNJ12 KIT KLB KLHDC7B KLK6 KRT14 KRT15 KRT5 KRT6B KRT75 KRTAP2-3 LAMA3 LAMB3 LAMC2 LCN6 LETM2 LGR5 LIPH LMNTD2 LRRC3C LSMEM1 LY6H LY6K LYPD3 MASP1 MB MCMDC2 MME MMP11 MMP7 MMRN1 MTRF1 MUC20 MYH3 NECAB2 NOS2 NPPC OCLN OPRD1 OR52K1 PABIR3 PAIP2B PATL2 PCBP3 PCK1 PENK PHOSPHO2 PLA2G2A PLAC9 POU5F1B PPARA PPL PPM1J PRICKLE1 PSEN2 PTN PTPRK RAB9B RET RHBDL2 RHOV RIMS1 RYR1 S100A2 SACK1E SCARA5 SCEL SCGB3A1 SCUBE2 SGCD SH2B2 SHC2 SHC3 SKA2 SLC34A2 SMPD3 SPDYE5 SPINK8 SPNS2 STAC2 TACR1 TCF23 TCL1A TCN1 TENM2 TM9SF4 TMEM68 TMIGD2 TOR1B TSHR TWIST2 UCN VNN2 WNK3 ZBTB42 ZG16B ZNF284 ZNF770 ZNF845 ZNF90 ZRANB3
Column: 41467_2025_62593_MOESM7_ESM.xlsx-Fig_6d-Unnamed_4

Genes (183): ACE ACOT4 ACTG2 ADAM15 ADAM17 ADAMTS14 ADCY2 AGT AIFM3 AK4 AKR1C2 ALAD ANGPT4 ANO8 AP1M2 ARNT2 ART3 ASCL2 ATOH8 BDKRB2 BMP7 BMPER C2orf72 CASD1 CCL7 CD1A CDC6 CDK15 CDKL4 CHL1 CHRDL2 CNFN CNGA1 COL11A1 COL13A1 COLEC12 CRYGN DRC11 EDNRB EIF2B4 ELOVL6 EPB41L1 EPYC ERG28 ESM1 ESR2 EXTL1 F10 F3 FAM149A FMN2 FOSB FST GALNT15 GET1 GGH GGT6 GPAT2 GPM6B HAS1 HASPIN HCFC2 ID1 IDH3B IFIT2 IGFL3 KANK1 KCND2 KDR KIT KLK10 KLK6 KRT14 KRT5 KRT6B KRTAP2-3 LAMA3 LAMB3 LAMC2 LGR5 LIPH LMNTD2 LPAR2 LRRC8E LY6K LYPD3 MAPK8 MB MECP2 MFAP3L MKX MMP13 MMP16 MPL MT1A MTUS2 MUC19 MYCBP NCAM1 NDP NECAB2 NFYA NGB NKX3-1 NLRP13 NNAT NOL11 NOS2 NR4A2 OPHN1 PIGM PLA2G2A PLA2G4F PLEKHN1 PLIN4 PODXL PPL PPM1J PRICKLE1 PRKAA1 PRLR PRND PSEN2 PTDSS2 PTGER1 PTPRK PTPRT PWP2 QPRT QTMAN RBP4 RET RGS5 RIMS1 ROPN1L RWDD2A RXYLT1 S100A2 SAMD13 SCGB3A1 SCN2A SHC3 SIMC1 SIRT3 SKA1 SKA2 SLC22A5 SLC25A4 SLC34A2 SOWAHC SPDYE5 SPINK8 ST8SIA6 STAC2 STEAP3 STOX1 SYNJ2 TAF11L2 TBL2 TFF3 TLE6 TPD52L1 TPH1 TTK TUBAL3 UBE2QL1 VEGFD VN1R1 VNN2 VPS13D WBP2NL WNK3 WNT11 ZBED8 ZBTB42 ZG16B ZNF253 ZNF385B ZNF770 ZNF790 ZNF823 ZRANB3 ZSWIM9
Column: 41467_2025_62593_MOESM7_ESM.xlsx-Fig_6d-Unnamed_5

Genes (1169): A2M ABCA1 ABCA10 ABCC3 ABCC9 ABCD2 ABCD4 ABCG1 ABHD15 ABI3BP ABTB1 ACAA2 ACAP1 ACKR1 ACP5 ACRBP ACTA2 ACVRL1 ACYP2 ADA ADA2 ADAM28 ADAM8 ADAMDEC1 ADAMTS10 ADAMTS14 ADAMTS16 ADAMTS2 ADAMTS5 ADAMTS9 ADCY10 ADCY7 ADD3 ADGRE5 ADSL AEBP1 AGAP2 AGER AGTR1 AIF1 AIM2 AKAP7 AKNA AKT3 ALAS2 ALDH2 ALDH5A1 ALG13 ALOX5 AMPH ANK2 ANKRD24 ANKRD35 ANKRD49 AOAH AOPEP AP5M1 APBB1IP APLNR APOBEC3A APOBEC3C APOC1 APOE AQP1 AQP3 ARHGAP15 ARHGAP18 ARHGAP19 ARHGAP22 ARHGAP25 ARHGAP28 ARHGAP31 ARHGAP4 ARHGAP45 ARHGAP9 ARHGEF15 ARHGEF18 ARL4C ARMCX6 ARRB2 ASAP1 ASB2 ASCL2 ASPHD2 ATAD2B ATF5 ATG7 ATM ATOH8 ATP2A1 ATP2A3 ATP2B1 ATP6V1G2 ATP8B2 B3GALT9 BAALC BACE1 BACH2 BAD BANK1 BANP BCL2 BCL2A1 BEX3 BGN BIRC2 BIRC3 BLK BLM BMP1 BMP2 BOD1L1 BRIP1 BTG2 BTK C11orf98 C19orf38 C1QA C1QB C1QC C1R C1S C1orf162 C1orf21 C2 C3 C3AR1 C3orf62 C7 CACTIN CALCRL CALHM2 CAMK4 CAMTA2 CAPRIN2 CARD11 CARD8 CARMIL2 CASP8 CASP9 CASR CATSPER3 CATSPERG CATSPERQ CAV1 CAVIN1 CAVIN2 CBFA2T3 CCDC17 CCDC61 CCDC69 CCDC80 CCDC82 CCDC85B CCDC88A CCDC88B CCL14 CCL19 CCL21 CCL22 CCL3L1 CCL4 CCL4L2 CCL5 CCL8 CCN1 CCN2 CCN5 CCR1 CCR4 CCR7 CD14 CD163 CD180 CD209 CD244 CD27 CD28 CD33 CD34 CD36 CD37 CD3D CD3E CD3G CD4 CD40 CD40LG CD52 CD53 CD6 CD68 CD69 CD72 CD79A CD79B CD80 CD84 CD86 CD8A CD8B CD96 CDH11 CDH5 CDIP1 CDKL1 CDKN1A CDKN1B CEBPA CELF2 CENPC CEP128 CEP164 CEP97 CERCAM CFD CFH CFLAR CHMP7 CHN1 CHRNA4 CHRNA7 CHRNB2 CHST12 CIAO3 CIITA CKB CLASP2 CLDN5 CLEC10A CLEC14A CLEC1A CLEC2B CLEC2D CLEC3A CLEC4C CLEC4E CMKLR1 CNKSR3 COL12A1 COL15A1 COL16A1 COL4A1 COL4A2 COL5A1 COL5A2 COL6A1 COL6A2 COLEC11 COQ10A CORO1A CORO2B COXFA4L3 CPEB1 CPEB2 CPNE5 CPNE8 CPVL CPXM1 CRIP1 CRISPLD2 CRLF2 CRLF3 CROT CRYGN CSF1R CSF2RA CSF2RB CST7 CTSC CTSK CTSL CTSS CTSZ CWC27 CXCL10 CXCL11 CXCL12 CXCL13 CXCL14 CXCL9 CXCR4 CYBB CYFIP2 CYP2R1 CYP4V2 CYP7B1 CYRIA CYTH4 CYTIP DAB2 DAGLB DBF4B DCAF15 DCN DDHD1 DDX28 DEF6 DENND5B DEPDC5 DEPP1 DGKA DHRS9 DHX37 DIAPH2 DLX5 DMXL2 DNAI3 DNASE1L3 DNM1 DNMT3A DOC2B DOCK10 DOCK11 DOCK2 DOK2 DPEP2 DPT DPYD DPYS DPYSL2 DPYSL3 DRAM1 DTHD1 DTL DUSP1 DUSP2 DVL2 E4F1 EBF1 EBF4 EDN1 EFCC1 EFHD2 EFNB3 EGFL7 EGLN2 EHD2 EHD3 EIF2S3B EIF4E3 ELAC2 ELK3 ELL2 EMILIN1 EMILIN2 EML1 EML3 EMP3 ENDOG ENG ENO3 ENPP2 EOMES EP300 EPHA4 EPHB1 EPSTI1 ERG ETFB ETS1 ETS2 EVI2A EVL EXOC3L4 EXOG EZH1 F2R F5 F8A1 FABP5 FAM117A FAM120B FAM171A1 FAM177B FAM184A FAM20A FAM53B FAM78A FANCM FAP FAT4 FBLN1 FBLN2 FBN1 FBXO11 FBXO27 FBXO39 FBXO42 FBXW7 FCER1G FCGR2A FCGR2B FCGR3A FCMR FCN1 FCRL1 FCRL2 FCRL3 FCRL5 FES FGD2 FGD3 FGL2 FHL3 FKBP10 FLCN FLI1 FLNC FLT3LG FLVCR2 FMN1 FMNL1 FMNL3 FOLR2 FOS FOXC2 FOXD2 FOXN2 FPR3 FSCN1 FURIN FXYD2 FYB1 FZD2 GALM GALNT5 GALT GARRE1 GAS1 GAS2 GAS2L3 GAS6 GASK1B GBP4 GBP5 GCSAML GFM2 GFPT2 GGNBP2 GGT5 GIMAP1 GIMAP2 GIMAP4 GIMAP5 GIMAP8 GJA1 GLDC GLIPR1 GLYCTK GMFG GNAL GNAO1 GNB4 GNG11 GNG2 GNL2 GNLY GOLGA8T GPC3 GPNMB GPR171 GPR174 GPR65 GPR84 GPRIN3 GPSM3 GRAP2 GRID1 GRIN3A GRK3 GTF2A2 GTF2H3 GYPC GZMK GZMM H1-3 H3C4 H4C9 HARS1 HAS2 HCFC2 HCLS1 HDGFL3 HENMT1 HERC5 HERC6 HEXA HFE HIF3A HLA-DMA HLA-DMB HLA-DOA HLA-DQA1 HLA-F HMCN1 HMOX1 HP1BP3 HSD11B1 HSD17B11 HSPA12B HSPA2 HSPB6 HTRA1 HYAL2 ICAM2 ICAM3 ICOS ID3 IDO1 IDO2 IER5 IFFO1 IFI16 IFI27L2 IFI30 IFIT2 IFITM1 IGFBP3 IGFBP4 IGFBP6 IGFLR1 IGIP IGSF6 IKZF1 IKZF4 IL10RA IL16 IL18R1 IL1A IL1R1 IL21R IL2RA IL2RB IL2RG IL33 IL4I1 IL6ST IL7 IL7R IQSEC1 IRF1 IRF4 IRF8 ISG20 ISLR ITFG2 ITGA4 ITGAD ITGAX ITGB2 ITIH5 ITM2A ITM2C ITPR2 ITPRIP ITSN2 JAK3 JAM2 JAML JARID2 JCHAIN JMY KCNA1 KCNA5 KCNAB2 KCNAB3 KCND3 KCNIP2 KCNJ5 KCNJ8 KCTD12 KCTD17 KDM2B KDM4C KDM6B KLB KLHDC7B KLHL15 KLHL20 KLK10 KLRD1 KLRG1 KLRK1 L3HYPDH LAIR1 LAMA4 LAMC1 LAMP3 LAPTM5 LAX1 LBH LCK LCN10 LCP1 LCP2 LDLRAD4 LENG1 LEPROTL1 LGALS2 LHX6 LILRB1 LILRB2 LILRB4 LILRB5 LIMD2 LIX1L LOXL1 LOXL2 LPAR2 LPXN LRMDA LRP1 LRRC15 LRRC3C LRRK1 LRRK2 LSM3 LSMEM1 LSP1 LST1 LTA LTB LUM LY6H LY75 LY96 LYL1 LYN LYPD5 LYSMD3 LYVE1 LYZ M1AP MAD2L2 MAF MAFB MAGEE1 MAGEL2 MAL MAN1C1 MAN2A1 MAP2K6 MAP3K1 MAP3K3 MAP4K1 MARCHF1 MASP1 MCM5 MCOLN2 MCTP1 MDM2 ME2 ME3 MED27 MEDAG MEIS2 MELTF MFAP4 MFGE8 MFHAS1 MICU3 MINDY2 MLLT10 MMP2 MMP23B MMP9 MMRN1 MNDA MON1A MPEG1 MPZ MRC2 MRGPRF MRM1 MROH6 MS4A1 MS4A4A MS4A6A MSC MSL2 MTFP1 MTOR MTREX MVD MX2 MXRA8 MYC MYMX MYO1G MYO5A MYOM1 MYSM1 NABP1 NBL1 NCAM1 NCF1 NCF2 NCF4 NCKAP1L NCR3 NDC1 NDNF NELL2 NEMP2 NEURL3 NFIL3 NFS1 NGFR NIBAN3 NID2 NIN NKG7 NMB NOAZFP NOP53 NOS1 NOS2 NOS3 NOTCH1 NOTCH4 NPPC NR1H3 NR3C2 NR4A1 NR4A3 NRN1 NRP2 NTNG2 OAF OGN OLFM1 OLFML2B OLFML3 P2RX4 P2RX5 P2RY12 P3H3 PABIR3 PAPOLG PARP8 PARVG PATL2 PCED1A PCGF1 PCGF5 PCNX4 PCOLCE PDCD1 PDE7B PDGFRB PDK3 PDK4 PDLIM2 PDZD4 PEAR1 PECAM1 PGF PHTF2 PIBF1 PIEZO2 PIF1 PIK3AP1 PIK3CB PIK3CD PIK3IP1 PIK3R5 PILRA PIM1 PIM2 PLA2G15 PLA2G4C PLA2G5 PLAC9 PLAGL1 PLCB2 PLCL2 PLD4 PLD6 PLEK PLEKHG2 PLEKHG4 PLEKHO1 PLEKHO2 PLK3 PLPP1 PLTP PLVAP PLXDC1 PLXNC1 PM20D2 PMAIP1 PML POGLUT1 POLE4 POSTN POU2AF1 POU2F2 PPARA PPARG PPM1K PPP2R3C PPP3CC PPWD1 PREX2 PRKCE PRMT7 PRNP PROCA1 PRPF38B PRPS1 PRR5L PRRX1 PRSS23 PSEN2 PSTPIP1 PTAFR PTCH2 PTGDR PTGDS PTK2B PTPN7 PTPRC PTPRE PWWP2A PYDC1 R3HDM1 RAB31 RAB39B RAB9B RAC2 RAD9A RAMP2 RAMP3 RARRES2 RASGRP1 RASGRP2 RASSF2 RASSF4 RBM12B RBM19 RBM43 RBMS1 RBP5 RCN3 REL RELT REM1 REST RGS1 RGS17 RHEBL1 RHOBTB2 RHOF RHOH RHOJ RILP RIN3 RIPOR2 RNASE1 ROR1 RORA RPGR RPTOR RTL5 RUBCNL RUNX3 RXFP1 RYR1 S100A4 S100B S100Z S1PR2 S1PR3 S1PR4 SACK1E SAMD10 SAMD14 SAMD3 SAMHD1 SASH3 SATB1 SCAMP5 SCARA3 SCARF1 SCART1 SCD5 SCIMP SCN2A SCNN1D SCO2 SCT SDK1 SEC11C SEL1L3 SELE SELL SELP SEMA4F SEMA5A SEMA5B SEMA6B SEPTIN1 SEPTIN6 SERPINB9 SERPINE1 SERPINF1 SFMBT2 SFRP2 SFRP4 SGK1 SH2B2 SH2D1A SH2D2A SH3D19 SH3TC2 SHANK3 SHD SHISA8 SHISAL2A SHLD3 SIGLEC1 SIGLEC12 SIGLEC6 SIMC1 SIRPB2 SIRT1 SIRT2 SIRT4 SIT1 SKAP1 SKAP2 SLA SLA2 SLC12A3 SLC15A3 SLC16A4 SLC16A7 SLC1A3 SLC25A45 SLC2A1 SLC2A3 SLC35G2 SLC38A6 SLC43A1 SLC46A3 SLC47A1 SLC8A1 SLC9A9 SLC9B2 SLCO2A1 SLCO2B1 SLCO5A1 SLFN13 SMAD3 SMAD4 SMAP2 SMG6 SMPD1 SMPD4 SMPDL3A SNAI2 SNAI3 SNAP25 SNTG2 SNX10 SNX2 SNX20 SNX22 SNX29 SOCS3 SORBS3 SOX18 SOX7 SPARCL1 SPECC1 SPESP1 SPI1 SPIB SPMIP4 SPN SPNS2 SPOCK2 SRCAP SRGN SRRD SRSF6 SSH1 ST3GAL2 ST6GAL2 ST8SIA4 STAB1 STAB2 STAC3 STARD5 STARD8 STARD9 STEAP4 STK17A STK39 STMN3 SUPT3H SYNE1 SYNE3 SYNPO2 SYT11 TACC1 TACR1 TAGAP TAGLN TBC1D10C TBC1D22A TBCC TBK1 TBP TBX21 TBXAS1 TCF23 TCF4 TCF7 TCHP TCL1A TEK TENT5A TFEC TFPI2 TG TGFB1 TGFBI TGFBR2 THBS1 THBS2 THEM4 THEMIS THEMIS2 THPO THSD7A THY1 TICAM2 TIGAR TIGD1 TIGIT TIMD4 TIMP3 TLR10 TLR4 TLR8 TM6SF2 TMC8 TMEM106A TMEM117 TMEM119 TMEM14B TMEM150B TMEM160 TMEM176A TMEM176B TMEM272 TMEM91 TMIGD2 TMT1B TNF TNFAIP3 TNFAIP8 TNFRSF13B TNFRSF14 TNFRSF1B TNFRSF25 TNFRSF6B TNFRSF9 TNFSF14 TNNT2 TNRC18 TOE1 TOP3A TP53 TPH1 TPM2 TPO TPP1 TRAF1 TRAF3 TRAF3IP3 TRANK1 TREML1 TREML2 TRIB2 TRIM52 TRIM61 TRPV2 TSHZ2 TSPAN4 TSPAN7 TSPYL5 TSR3 TTBK2 TTC13 TTC16 TTLL3 TTN TTYH2 TUBB6 TUBGCP5 TVP23A TXNDC16 TYROBP TZMP1 UACA UBASH3A UBD UBE2E2 UBQLN1 UCP2 UPF2 UPP1 USF1 USHBP1 USP11 USP48 UTS2 VAMP1 VASH1 VAV1 VCAM1 VCAN VEZT VN1R1 VPS16 VPS37A VPS4B VSIR VWA5A VWF WASF3 WDFY4 WDR83 WIPF1 WNT5B XPC XPO7 YPEL3 ZAP70 ZBTB11 ZC3H12D ZDBF2 ZEB2 ZNF175 ZNF214 ZNF276 ZNF354C ZNF441 ZNF45 ZNF540 ZNF568 ZNF595 ZNF624 ZNF683 ZNF770 ZNF776 ZNF790 ZNF792 ZNF813 ZNF843 ZNF90 ZNHIT3 ZPBP2 ZRANB3 ZSWIM1 ZSWIM9
Column: 41467_2025_62593_MOESM7_ESM.xlsx-Fig_6d-Unnamed_6

Genes (348): ABCA12 ABCA9 ABCC2 ABCD2 ABLIM2 ACADSB ACAP1 ACTN2 ADA ADAMTS16 ADCY10 ADO ADRA2C AGER AHCTF1 AIFM3 AKR7A3 ALAD ALAS2 AMER1 ANGPT4 ANKRD49 ANKS3 ARMC6 ASB2 ASPHD2 AURKA BMP7 BNIP3 BRICD5 BRIP1 BUB1B C11orf98 C2orf15 C2orf72 C6orf141 CACTIN CAMK4 CAPNS2 CAPRIN2 CASD1 CASP14 CASR CATSPER3 CATSPERQ CCDC17 CCNA2 CCR4 CD8A CD8B CDC6 CDK14 CENPF CEP97 CHCHD4 CHRNB2 CLCA2 CLEC10A CNKSR3 COL6A6 CRY1 CST1 CXCL11 CYFIP2 CYP4B1 CYP4Z1 DAPK2 DDX55 DEF6 DGKH DHX37 DIO3 DISP1 DKK2 DNAI3 DNAJC22 DNMT3A DPT DQX1 DRC4 DSCC1 DSP DTL DUSP15 DUSP2 DYNC1I1 EGLN3 ELAPOR2 ELOVL6 ENO3 EOMES EPGN EPHA4 EPO ERICH2 ETNK2 F5 F7 FANCB FBXO39 FBXO41 FCRL3 FGFR2 FGFR4 FMN2 FRMPD1 FXYD2 FZD4 GALNT8 GATA6 GLRX5 GLYATL1 GNAZ GNGT1 GNLY GPC3 GPD1 GPM6B GPSM2 GRM2 GTF2A2 GTF2H3 H1-3 H2AC21 H2BC17 H2BC26 H3C4 H3C8 H4C9 HAAO HACL2 HARS1 HASPIN HENMT1 HFE HK2 HLA-DQA1 HMGCS2 HMOX2 ICOS IDO1 IFT172 IFT74 IFT88 IGFBP2 IL2RA IL2RG IL33 ING5 INPP5J IQCN IRAG2 ITIH5 KANTR KCNA1 KCNA5 KCNAB3 KCNJ11 KCNJ12 KCNK3 KCNMA1 KCTD17 KDM8 KEL KIAA0408 KIF18A KIF18B KIF2C KLK1 KLRG1 KMT5A KRT6B KRTAP5-7 LCK LCN10 LEP LETM2 LGALS2 LGALS4 LIAT1 LIPF LRRD1 LY6G5B LY75 MAD2L2 MAPK8 MED27 MPL MS4A14 MSC MT1G MT1X MT3 MTARC2 MTFP1 MTUS2 MUC19 MYB MYH3 NAP1L2 NCAPG NCR3 NELL2 NFYA NGB NKG7 NLGN2 NLRP14 NMU NOB1 NR6A1 NRG1 NRSN2 NSD2 NUDT9 OPRD1 OSBPL6 PCYT2 PDCD1 PDK3 PDZD4 PFKM PHETA1 PHYHIP PI16 PIF1 PIP PKIA PKLR PKP1 PLEKHN1 PLIN1 PLIN4 PM20D2 PMAIP1 POLD2 PPIL4 PPM1J PRG4 PRKCE PRLR PRND PRR11 PSD PTGR2 PTPN7 PYDC1 R3HDM1 RAB33B RAB39B RAD9B RAE1 RBP5 REEP6 RHEBL1 RIIAD1 RIMS1 RNF208 RPGRIP1L RSPH9 RSPO3 S1PR4 SCG2 SCLY SCRG1 SCUBE3 SDHD SEPTIN1 SEPTIN10 SERPINB5 SERPINI1 SH2D1A SHISAL2A SIGLEC6 SIRT4 SKAP1 SLC16A7 SLC22A3 SLC2A1 SLC35G2 SLC9A1 SMPD4 SPDYE5 SPEF2 SPEG SPESP1 SRSF6 SSRP1 STC2 STK17A SUPT3H SUV39H1 SUV39H2 TAF11L2 TBC1D10C TBC1D32 TCFL5 TENM2 TET1 TFF3 TG TGFA TIGD1 TIGIT TIMD4 TMEM200C TMEM52 TMEM63C TNNT3 TP53 TRAF1 TRAF3 TRAPPC11 TRIB3 TRIM9 TRPV6 TTC16 TTC39A TTK UBASH3A UBE2C UGT1A4 USP19 USPL1 UST VEGFD VHL VIPR2 WNT11 ZAP70 ZBED8L ZCWPW1 ZDBF2 ZFP36L1 ZNF300 ZNF365 ZNF385B ZNF501 ZNF595 ZNF649 ZNF683 ZNF793 ZNF813 ZNF843 ZNF880 ZNHIT3 ZPBP2 ZSWIM1
Column: 41467_2025_62593_MOESM7_ESM.xlsx-Fig_6d-Unnamed_7

Genes (149): ADGRD1 ADRA2C AGER AGK AK4 ANO8 ARL6 ART3 ASIC1 ATPAF1 B3GALT2 BGLAP BLK C1QTNF1 C1orf21 C2orf15 C2orf72 C4BPB C6orf141 C7 CACNA2D4 CAMK4 CAPNS2 CASD1 CCN3 CDKL1 CHRNA4 CHRNA7 CHST13 CLEC4C CRY1 CYP2R1 DIO3 DQX1 DRD2 DYNC1I1 EDN1 EGLN3 ERICH2 ESR2 EVA1C EXOC3L4 F7 FBXO42 FCRL1 FRMPD1 FRRS1L FXYD2 GAMT GNAO1 GNGT1 GOLGA8T GPAT2 GREM2 HAS1 HEATR4 HLA-DQA1 HSD11B2 ITGB8 KCNK3 KLK1 KRTAP5-7 LAX1 LAYN LCN10 LGR5 LGR6 LIPF LRFN1 LSMEM1 MACC1 MAGI2 MAL MED18 MMP12 MMP19 MROH7 MSL2 MSMB MT1A NCAM1 NEIL1 NEMP2 NIBAN3 NLRP14 NR3C2 NSMCE1 OSBPL10 P2RX5 PHYHIP PIKFYVE PIP PLD4 PRUNE2 PTGER1 PTGS2 PTPRK PWP2 RAD9B RAMAC RBM12B RBP4 RHOV RIMS1 RUNDC3B SCG2 SH3TC2 SHISA8 SHISAL1 SIGLEC6 SLC22A3 SLC2A8 SLC44A4 SLC8A3 SMPD3 SNX22 SPEF2 SPINK8 STAC2 STON2 STOX1 TGFB2 TH TIGD1 TIMD4 TLE6 TMEM14B TMEM272 TMEM52 TNFRSF13B TNFSF14 TPD52L1 TRABD2B TREML2 TRIM9 TSC1 TSPAN12 UCN2 UNC13B UTS2 VEGFD VIPR2 VNN2 WDR83 WNT11 ZG16B ZNF441 ZNF770 ZNF775
Column: 41467_2025_62593_MOESM7_ESM.xlsx-Fig_6d-Unnamed_8

Genes (120): ABCA12 ABCC2 ACADSB ACOT4 ACTG2 AIFM3 AK5 AK7 AMER1 ANKS3 ATP2A1 AURKA BLM BMP7 BNIP3 BUB1B C1QTNF7 C1orf21 C2orf72 CA9 CAPNS2 CATSPER3 CCNA2 CDC6 CENPF CHRNA4 CLCA2 CYP4B1 DDAH1 DDX55 DIO3 E4F1 EFNB3 EXOC3L4 F7 FAM184A FANCB FBXL15 FBXO39 FGFR2 FGFR4 GABRP GAMT GLRX5 GNA12 GNAO1 GNAZ GPRIN1 GPSM2 GRM2 H2BC17 H3C4 HMGCS2 HPGD HSPB7 ITIH5 KANK1 KCNA1 KCNJ11 KCNK3 KIF18B KLK6 KRT14 KRT5 KRT83 L3MBTL4 LGALS4 LRFN1 LRRD1 MAD2L2 MFAP3L MFSD6L MUC19 MYB MYOCD NGB NR6A1 NVL OPRD1 OR52K1 PAX8 PIF1 PPM1J PRR11 PTCH2 PTGER1 RAB3C RAD9B RAE1 RBM44 RHEBL1 RNF208 RSPO3 SAMD13 SCRG1 SEMA3F SERPINB5 SERPINI1 SOWAHC SPINK8 SRSF10 SUSD5 SUV39H1 TBC1D8B TENM2 TFF3 TLE6 TMEM100 TRIM7 TTC16 TTC39A TUBAL3 TXNDC16 UBE2C VSTM5 ZDHHC21 ZNF557 ZNF595 ZNF843 ZPBP2
Column: 41467_2025_62593_MOESM7_ESM.xlsx-Fig_6d-Unnamed_9

Genes (198): ABCA1 ABCA6 ABCG1 ABLIM2 ADAM17 ADAM8 ADCYAP1 AGT AKR1C2 ANG ANKRD34A ANPEP APOC2 AQP9 ARHGAP19 ARL6 ARRB2 ART3 ASIC1 B3GALT2 BAALC BCAT1 BECN1 BRD10 C1orf21 C5AR1 CACNA2D4 CAPN13 CAPN2 CAT CCDC61 CCL21 CCL7 CD2 CD300A CD36 CHI3L1 CHRDL2 CHRNA4 CNFN COL13A1 COL9A2 CPA3 CRY1 CRYBG3 CXCL5 CXXC5 CYP2R1 DRD2 EEPD1 EMILIN2 EMX2 ENHO ESR1 ESR2 ETV5 EVA1C FABP4 FAM171B FANCB FANCC FBXO42 FBXW7 FGR FNDC4 FOXC2 G0S2 GABRP GALM GAMT GAS2L3 GCHFR GNGT1 GOLGA8T GPR27 GPX3 GREM1 GREM2 HAS1 HAVCR2 HBEGF HCFC2 HK3 HOMER2 HPGD HSP90B1 HTR2A HTRA4 INPP4B IRAG2 ITGA6 KBTBD6 KCND3 KRT75 KRTAP5-7 LAMA3 LCN10 LCN6 LGR6 LPL LPXN LRFN1 LRRK1 LSMEM1 LY6H MED18 MELTF MMP1 MMP12 MMP19 MMP7 MMP8 MMP9 MPL MPP1 MROH8 MS4A2 MSMB MSR1 MTHFR NCF2 NDP NEBL NECAB2 NIN NOS1 NR1H3 OLR1 PHOSPHO2 PLA2G15 PLA2G2A PLA2G7 PLAU PLD4 PLEK PLIN5 PPARA PRELID3A PRICKLE1 PRKAA1 PTGER1 PTPRK PTPRO RAB42 RBP7 REL RFX2 RGCC RNF144A RRAGD RWDD3 S100A2 SACK1G SBSPON SCAMP5 SCEL SDC2 SEL1L SHISA8 SLC11A1 SLC16A10 SLC34A2 SLC39A8 SLC47A1 SLC49A3 SLC8A1 SLC8A3 SNAP25 SPINK8 SPOCD1 STAB2 STEAP1 SUCNR1 TBC1D2 TBC1D22A TGFB2 THBD THBS4 THRB TM4SF19 TNFRSF6B TREM1 TREM2 TREML1 TRPV2 TXN2 UBE2QL1 UPP1 UTS2 VMO1 VNN2 VPS13D WDR83 WFDC2 WNT7B ZNF548 ZNF775 ZNF792
Column: 41467_2025_62593_MOESM7_ESM.xlsx-Fig_6d-Unnamed_10

Genes (153): AAMDC ACRBP ACTN2 ADAMTS14 AFG1L AGBL2 AGT AK4 AKAP12 AKR1C1 AKR1C2 ALDH1A1 AMTN ANGPT4 ART3 ATP2A1 CA9 CACNA1H CAPN13 CAPN2 CAT CBLN4 CCDC148 CCNF CD6 CDH13 CEACAM1 CLDN8 CNGA1 COL9A2 COPZ2 CXCL2 CXCL8 DEUP1 DLX5 DOCK6 EPB41L1 EREG EVA1C EXOC3L1 F2RL3 FABP1 FAM171A2 FAM78B FBXO39 FGA FMO2 FMO3 FNDC4 GABRP GALNT15 GAS2 GGH GPR20 GPSM2 GPX3 GRID1 GUCY1A2 H2AC25 HPGD HTR2A JAM3 JMJD4 KANK1 KCNAB3 KIT KRT14 KRT23 KRT75 KRT83 LAMA3 LAMB3 LGR5 LRRC32 LRRC40 LTBP1 LTBP2 LY6H LYPD5 MB MED9 MFAP3L MMP1 MROH8 MUC20 MYOCD NAALADL2 NCOA4 NDP NECAB2 NES OPHN1 ORM1 ORM2 PCDH20 PDE3A PDIA5 PLA2G2A PLA2G4F PLOD1 PLOD2 PRELP PRICKLE1 PRND PTGER1 PTGS2 RAB3C RBP7 RIOX2 ROCK2 RSPH9 S100A2 SACK1E SAMD13 SBSPON SCG2 SCGB3A1 SERPINA3 SERPINE2 SHROOM4 SLC34A2 SLC46A3 SLC49A3 SLC4A11 SMAGP SMPD3 SOX7 SPINK8 SPOCK2 SPTBN4 ST6GALNAC5 STAC2 SUSD5 SYCP2L SYNJ2 TBX18 TGFA TGFB1I1 TMEM100 TMEM139 TMEM74B TNIP3 TOE1 TTC16 TXNDC16 UBXN10 UCN2 UNC13B VNN2 WDR86 WFDC2 ZG16B ZNF223
Column: 41467_2025_62593_MOESM7_ESM.xlsx-Fig_6d-Unnamed_11

Genes (458): AAMDC ABCC3 ABCC9 ABCD4 ABLIM2 ACOX2 ACTN2 ACVRL1 ADAM12 ADAMTS12 ADAMTS4 ADAMTS6 ADAMTS9 ADAP2 ADCY7 ADCYAP1 AKAP12 AKAP7 AKR1C1 ALDH1A1 ALDH1L2 ALOX5 AMPH AMTN ANGPTL2 ANKH ANKRD11 ANKRD6 APELA APLNR APOC2 ARHGAP31 ARHGEF15 ARRB2 ARRDC4 ASB2 ATL1 B3GNT5 B3GNT8 BACE1 BACH2 BCAT1 BICC1 BLID BLM BMP1 BOC BOLA1 BST1 C1QTNF6 C2 C3AR1 C4BPB CACNA1H CACNB2 CALCRL CALHM2 CAPN13 CAV1 CAVIN2 CC2D2A CCDC82 CCDC85B CCL21 CCL3L1 CCL4L2 CCNF CD180 CD209 CD33 CD40 CD80 CD93 CDH5 CDK15 CEMIP CEP290 CEP97 CHI3L1 CHL1 CHRDL2 CISD1 CLDN5 CLEC11A CLEC14A CLEC1A CLEC3B CLEC4E CLEC7A COL10A1 COL11A1 COPZ2 CORO2B CPA3 CPEB1 CPED1 CPNE8 CRYBG3 CSF2RB CST1 CXCL2 CXCL5 CYP2R1 DDHD1 DDX28 DENND2B DENND5B DERL3 DIO2 DKK3 DLC1 DLX5 DNAI3 DOCK6 DUS4L ECM2 EDIL3 EDNRA EEA1 EFCC1 EGFL7 EMILIN2 EPAS1 ERCC2 EREG ESAM ESR2 ETS2 ETV5 EVC2 EXOC3L1 F13A1 F2R F2RL3 FAM120B FAM171A1 FAM171B FAM78B FANCC FAT4 FBXW7 FCHO2 FCRL5 FERMT1 FERMT2 FERRY3 FGF2 FHAD1 FHL3 FIBIN FLI1 FLNC FMO1 FMO2 FOSB FOXS1 FST FZD4 GALM GALNT17 GAS2 GAS7 GLDC GNAO1 GNG2 GPAT3 GPR20 GPR27 GPRIN3 GPSM2 GPX3 GRAMD2A GREM1 GRID1 GRP GUCY1A2 HAS1 HAS2 HAVCR2 HCFC2 HDC HEG1 HEPH HIF1A HPGD HRK HS3ST2 HSPA12B HSPA2 HSPG2 HTR2A HYAL2 ID1 IFFO1 IGFN1 IKZF4 IL33R INTS2 IQSEC1 IQSEC3 ITGA11 ITGA2 ITGA6 ITM2C ITPR2 ITPRIP JAG1 JAK3 KANK2 KCNAB3 KCNJ12 KCNMB1 KIAA0408 KLF7 KLHL20 KLK10 KLK6 KMT5A KRT14 KRT5 KRT75 KRT83 KRTAP2-3 LAMA2 LAMA3 LAMB3 LAMC2 LAYN LCN6 LEP LETM2 LHX6 LIAS LIMS2 LIX1L LMNTD2 LNP1 LOXL2 LPAR2 LPL LRRC32 LTBP2 LY6H LYPD5 LYSMD3 LYVE1 MAGEE1 MAN1C1 MAOA MAPK8 MCMDC2 MCOLN2 MCTP1 MED9 MEDAG MELTF METTL24 MFHAS1 MMP1 MMP11 MMP12 MMP16 MMP19 MMP7 MMP9 MMRN1 MS4A2 MT3 MTCL1 MYCBP MYH3 MYO9A MYOM1 MZB1 NAP1L3 NCF2 NCOA4 NECAB2 NEDD9 NES NEURL3 NID1 NKD2 NOTCH3 NR2F1 NR4A3 NRIP3 NT5DC1 NT5E OLFM1 OLFML2A OLR1 OPHN1 ORM1 ORM2 OSBP2 OSR1 PALM PAPOLG PAQR7 PCBP3 PCDH20 PCED1A PCSK5 PDGFA PDGFB PDPN PENK PHETA1 PIM2 PKP1 PLA2G15 PLA2G2A PLAU PLEKHO2 PLK3 PLOD1 PLXNA4 PLXNC1 PMAIP1 PODXL POU2AF1 POU5F2 PTAFR PTGS2 PTP4A3 PTPRB PTPRE PTPRG PTPRO RAB32 RAB39B RAMP2 RBM44 RBPJ RECK RFPL4A RGCC RGS16 RHOBTB2 RHOJ RPGR RSPH9 RUBCNL RUNDC3B RWDD2A RXFP1 S100A2 S100B S1PR2 SACK1G SAMD13 SCN2A SCNN1D SDC2 SEC11C SEL1L SELE SELP SEMA5A SETD4 SFMBT2 SGIP1 SH2D2A SHANK3 SHC2 SHISAL1 SHROOM4 SIRT4 SLC16A10 SLC24A2 SLC25A27 SLC35G2 SLC37A2 SLC38A6 SLC39A8 SLC49A3 SLCO2A1 SLIT2 SMIM15 SMPD3 SMPDL3A SNAI3 SNAP25 SNTG2 SNX22 SORBS1 SOX18 SOX7 SPECC1 SPSB1 SRPX ST6GAL2 STMN3 SUCNR1 SYNJ2 TBC1D12 TBC1D8B TBX2 TCEAL9 TCF23 TCF4 TCIM TCN2 TEK TET1 TF TFCP2L1 THBD THBS4 THSD7A TLR4 TM4SF19 TMEM26 TMEM37 TMEM38B TMEM74B TNFSF13 TNNT2 TNS2 TOE1 TOR1B TPO TPSB2 TPSD1 TREM1 TRIM50 TRIM52 TRIM61 TRPV2 TSHR TSPAN12 TTBK2 TVP23A TWIST2 UBE2E2 UCHL1 UCN2 UCP3 UNC13B UNC5B VMO1 VPS8 VWA5A WDR83 WDR86 WFDC2 XCR1 ZCCHC24 ZDBF2 ZNF521 ZNF548 ZNF568 ZNF624 ZNF683 ZNF776 ZNF790 ZSWIM9
Column: 41467_2025_62593_MOESM7_ESM.xlsx-Fig_6d-Unnamed_12

Genes (325): ABCA1 ABCA10 ABCC3 ADAM33 ADAMDEC1 ADAMTSL4 ADAP2 ADCY7 ADIPOQ ADM ALDH1A1 ALOX5 AMPD1 ANKRD20A1 ANPEP APOC2 AQP7 AQP9 ARMC3 ARRB2 B3GNT5 B3GNT8 BCAT1 BCL2A1 BICC1 BLVRB BMP2 BNIP3L BTK C19orf38 C1QTNF4 C1orf162 C5AR1 CASP3 CAVIN3 CCL18 CCL2 CCL21 CCL22 CCL23 CCL3L1 CCL7 CCL8 CCR1 CD177 CD244 CD27 CD300A CD33 CD36 CD72 CD80 CD84 CD86 CEMIP CFAP69 CFD CHI3L1 CHL1 CHRDL2 CHST13 CISD1 CKB CLDN23 CLEC7A CMKLR1 COL11A1 COL8A1 COXFA4L3 CPA3 CPEB1 CRABP1 CRLF2 CRYGN CSMD2 CSPG4 CTNS CXXC5 CYP19A1 CYTH4 DAB1 DERL3 DHRS9 DMXL2 DOCK6 DPYS DRAM1 DYSF EDNRB EEPD1 EMILIN2 EPB41L3 FABP4 FAM131B FAM20A FAM89A FBLN5 FCGR1A FCGR2B FCGR3B FCHO2 FCRLB FERRY3 FGD2 FGF7 FGR FIBIN FLVCR2 FMN1 FMN2 FMO1 FOXD2 FURIN FZD2 GALM GALNT5 GASK1A GCHFR GLT8D2 GNB4 GPAT2 GPAT3 GPR34 GPR65 GRK3 HAMP HAVCR2 HBA1 HBA2 HBEGF HDC HIC1 HK3 HOXA7 HPGDS HS3ST2 HSD17B11 HTRA4 IFFO1 IL1RN IL33R ITGA11 ITGA7 JAM2 KAZALD1 KCNAB2 KCND2 KCNE3 KCNJ5 LEP LGR6 LHFPL6 LILRB4 LPCAT2 LPL LPXN LRMDA LRRD1 LXN LY96 LYN M1AP MAB21L1 MARCHF1 MARCO MCEMP1 MDM2 ME2 MERTK MMP1 MMP12 MMP19 MMP7 MMP8 MMP9 MNDA MOXD1 MPP1 MRAS MRC1 MRGPRF MS4A14 MS4A2 MS4A4A MSR1 MT1G MT3 MYMX MYO1D MYO5A MYOCD NAIP NAP1L3 NCF2 NCF4 NCKAP1L NDP NGB NID2 NLRP3 NNAT NOTCH1 NPL NR1H3 NR2F1 NR4A3 NRIP3 NTRK2 OLR1 OTOF P2RY12 PAX8 PCBP3 PCK1 PCOLCE2 PCSK5 PDGFRA PDK1 PDK4 PELO PIK3AP1 PIK3R5 PIK3R6 PKIA PLA2G7 PLAGL1 PLCB2 PLEKHO2 PLIN1 PLIN4 PLN PLPP7 PLXNA4 PLXNC1 POU5F1B PPARG PTAFR PTPRO QNG1 RAB32 RAB42 RBP7 RFPL4A RGS17 RGS2 RIN3 ROR1 RRAGD RYR1 S100Z SCAMP5 SCART1 SDC2 SDS SEL1L SELE SHROOM1 SIGLEC12 SLC11A1 SLC16A10 SLC16A7 SLC1A3 SLC22A3 SLC25A19 SLC26A4 SLC36A4 SLC37A2 SLC38A6 SLC39A8 SLC47A1 SLC8A1 SLC8A3 SMCO3 SMIM15 SMPDL3A SNX10 SPMIP4 SPOCD1 SPON1 SPP1 STAB2 STAC3 SUCNR1 SYTL2 TBC1D12 TBC1D2 TBXAS1 TF TFEC THBS3 THBS4 TIGAR TLR4 TLR8 TM4SF19 TMEM106A TMEM119 TMEM150B TMEM176A TMEM200C TMEM38B TNFRSF1B TNFSF13 TOR1B TPSB2 TREM1 TREM2 TREML1 TRIM55 TRPV2 TSPYL5 TWIST2 UBE2QL1 UCHL1 UGT1A4 UPP1 VEGFC VMO1 VSIG4 VWA5A WASF3 WNK3 XCR1 ZNF385B ZNF568
Column: 41467_2025_62593_MOESM7_ESM.xlsx-Fig_6d-Unnamed_13

Genes (151): ABAT ACOXL ALAD ANKRD24 ANKS3 AQP7 ARMC3 C1QTNF4 C2orf15 CA9 CCL20 CCL3L1 CDC6 CENPF CEP164 CITED2 CKB CLCA2 CLEC3A COL11A1 COL8A1 CRABP1 CREBBP CRLF2 CSDC2 CSRNP3 CXCL8 CYP4Z1 DAB1 DDIT4 DDIT4L DNASE1L3 DUS4L EBF4 EIF2S3B EPYC ETNK2 FBXO27 FMN2 GGH GLYATL1 GPAT3 GPRIN1 GTF2H3 H2BC17 HAX1 HBA2 HK2 HMGCS2 HS3ST2 HSF1 HSPA2 ICA1 IFT88 IGFBP2 IL1A INPP5J ITGA11 ITPR1 JARID2 KANK1 KCNMA1 KIF18A KIF5C KLHDC7B LGR4 LIAT1 LRRC17 M1AP MAB21L1 MAGEE1 MS4A2 MSX2 MTUS2 MVD MYB MYOCD NAP1L2 NCAPG NELFB NF1 NLRP3 NRG1 NSUN7 NVL OPRD1 PAQR7 PCK1 PCNX4 PCYT2 PDK1 PELO PFKM PGAP2 PHLDB2 PIGM PIP PKIA PKP1 PLAT PLEKHM3 PODNL1 PRLR PRRT3 PTPRT QPRT REST RET RGS16 RGS17 RIMS1 ROPN1L RYR2 S100B SAA1 SAA2 SACK1H SCAP SCFD1 SCYL3 SELE SHROOM1 SKA1 SLC16A7 SLC25A35 SLC26A4 SLC36A4 SLC5A1 SMARCD2 SNPH SOD2 SPTBN4 SSRP1 ST8SIA6 STAB2 STEAP2 TCIM TMEM59L TNFSF14 TNIP3 TNRC6C TRPV6 UBE2C UBFD1 UBXN10 USP49 UTP14A XCR1 XPNPEP2 ZNF365 ZNF823
Column: 41467_2025_62593_MOESM7_ESM.xlsx-Fig_6d-Unnamed_14

Paper: PMC12325965 (part 6 of 7)
